Gene lists read by software from the paper's tables and supplementary files (Rummagene). Names were converted to human gene symbols, whatever the organism studied; row order is not kept.

Genes (60): ACADSB, ALDH2, ANKH, ANXA3, APLP2, C6, CAB39L, CCN1, CD82, CLIC6, CNN3, CXCL2, CYBRD1, CYP4X1, EDN1, EEF1A1, EPAS1, ERRFI1, FOSB, GMNN, GSTP1, H3-3B, IL20RA, IL6ST, INHBB, ITPR1, JDP2, JUN, JUND, KLHL5, LAPTM4A, LURAP1L, MAFF, MAGED2, MARCKS, MGP, MYADM, MYBPC1, NEK10, PDK4, PERP, PLAT, RHOQ, RHPN2, RSF1, RUNX1, SAT1, SC5D, SERPING1, SGK3, SLC40A1, SLC4A7, SOCS2, STC2, TNFSF10, TPM1, TRIM22, VTCN1, YBX3, ZNF91
Column: 13058_2023_1617_MOESM2_ESM.xlsx-Table_S2-Unnamed_5

Genes (83): ADGRV1, AK5, AMIGO2, ANKRD30B, ARHGEF10L, B2M, B3GALT5, BPIFB2, C7, CA8, CACNA1C, CAMK2N1, CDH2, CIP2A, COBLL1, COL27A1, COL4A5, COL9A2, CYP4F22, DEFB1, DGAT2, DST, DZIP3, EDARADD, ESRRG, FAXDC2, FGB, GALNT6, GLYATL2, GMNN, HABP2, HDAC9, IFI27, IFI6, IGFBP4, INAVA, ITM2B, KCNC2, KCTD3, KIF26B, KLF4, KLHDC7B, LAMB3, LGALS9, LY6E, MARCKS, MARK1, MGLL, MIA2, MUC13, MX1, MYO1E, NALF1, PBLD, PDE4D, PDE8A, PDGFA, PIGR, PIP, PLAT, PLPP1, PLS3, PYDC1, QPRT, RGL3, ROBO2, S100P, SCNN1A, SCUBE2, SFTA2, SLC1A1, SLC34A2, SLC44A5, SLC4A8, SLC5A1, SPINK1, TMEM176B, TRIB1, TSPAN3, WNK2, XAF1, ZFP36L1, ZNF385B
Column: 13058_2023_1617_MOESM2_ESM.xlsx-Table_S2-Unnamed_6

Genes (196): ACSL4, ADGRE5, AKR1B1, ANP32E, APBB1IP, APOBEC3C, APOBEC3G, ARHGAP9, ARHGDIB, ARL4C, ARRB2, ASPM, ATAD2, B2M, BCL11B, BIRC3, CALM1, CARMIL2, CASP4, CCDC82, CCL5, CCNA2, CCNE2, CD2, CD37, CD3D, CD3E, CD3G, CD4, CD44, CD52, CD53, CD69, CD7, CD74, CD82, CD8A, CD96, CDC25A, CDC42SE2, CDK6, CELF2, CENPA, CENPU, CEP55, CEP57, CERK, CHEK1, CKAP2L, CLSPN, CNOT6L, COMMD8, CORO1A, COTL1, CREM, CST7, CTLA4, CTSC, CXCR3, CXCR4, CYFIP2, CYTIP, DOCK2, DUSP4, DUT, E2F1, EMB, EMP3, ENTPD1, EPSTI1, ETS1, FABP5, FAM111B, FANCI, FAS, FOXM1, FYB1, FYN, GAPDH, GBP4, GMFG, GNG2, H2AZ1, H4C3, HCLS1, HMGB1, HMGB2, HSPA8, ICOS, IFI16, IKZF1, IKZF3, IL2RB, IL2RG, IL32, IL7R, INPP5D, ITGA4, ITGAL, ITGB2, ITK, ITM2A, ITM2C, KCNAB2, KIF23, KIFC1, KNL1, LAPTM5, LCP1, LGALS1, LPXN, LSP1, MAD2L2, MBNL1, MCM5, METRNL, MKI67, MSN, MYBL2, NCAPG, NCOR2, NDC80, NFATC2, NIBAN1, NKG7, NR3C1, NRM, PAG1, PCLAF, PCNA, PFN1, PHF19, PKMYT1, PLEKHA2, PPP1R16B, PREP, PRKX, PRNP, PRR11, PSIP1, PSMB9, PTGER4, PTMA, PTPN22, PTPN7, PTPRC, RAB8B, RAC2, RASAL3, RASGRP1, RASSF5, RBL1, RBPJ, RFTN1, RGCC, RGS1, RRM1, RRM2, RUNX3, S100A4, SAMSN1, SEL1L3, SERPINB9, SH2D2A, SH3BGRL3, SIRAL2, SLA, SLC16A7, SLC2A3, SLC6A6, SMC4, SPN, SPOCK2, SRGN, STAT4, STAT5A, STK17B, STK4, STMN1, SYTL3, TACC1, TCF7, TIGIT, TMPO, TMSB4X, TNFAIP3, TNFRSF1B, TUBB, TYMS, VIM, WAS, WIPF1, YBX1, ZEB1, ZNF367, ZNF569
Column: 13058_2023_1617_MOESM2_ESM.xlsx-Table_S2-Unnamed_7

Genes (371): ACBD3, ACTB, ACTG1, ACTR3, ADAM9, ADAMTS19, ADGRV1, ADIPOR2, AFF4, AHNAK, AKAP9, AKIRIN2, AMOTL2, ANKRD12, ANKRD26, ANKS1B, AOPEP, APBB2, APP, AREG, ARF1, ARF3, ARF4, ARFGEF1, ARFGEF3, ARHGAP12, ARHGAP29, ARHGDIA, ARID4B, ARIH1, ARL4A, ARPC2, ARPC5, ARSD, ATP6V1G1, BAG5, BAMBI, BAZ1A, BCL10, BCL2, BCLAF1, BDKRB2, BDP1, BMPR2, BNIP3L, BRD4, BRINP3, BTF3, BZW1, CAMSAP2, CAP1, CASD1, CCDC192, CCNI, CD164, CD24, CD46, CDH1, CDK7, CDR2L, CDS1, CGN, CHD2, CHML, CLEC3A, CLN8, CMTM4, CMTM6, CNNM2, COL12A1, CPT1A, CRIM1, CSMD3, CSNK1D, CST3, CTDSP2, CTTN, CYB5R1, CYP3A5, DDX17, DDX21, DDX3X, DDX5, DEGS1, DNAH14, DNAJA2, DSC2, DSP, DST, DSTN, DUSP4, DYNC1LI2, EEF1A1, EIF1AX, EIF3A, EIF3H, EIF3J, EIF4B, EIF4G2, ELF3, ERBB3, ERBB4, ERRFI1, ESRRG, ETF1, EXOC2, EXOSC6, EZR, FAM107B, FBRS, FBXO28, FRMD4B, G3BP2, GASK1B, GBP1, GBP2, GNL3, GOLGB1, GPRC5A, GRIK2, H3-3A, HAPSTR1, HIVEP1, HNRNPDL, HNRNPK, HNRNPU, HSP90AB1, HSPB1, ICA1, INPP4B, IQGAP1, IQGAP2, IRF2BP2, IRF6, IRS2, IRX3, IRX5, ISOC1, ITGB6, IVNS1ABP, JMJD1C, JUND, KCNC2, KCNJ3, KCTD3, KDM5B, KDM5C, KDM7A, KIAA1217, KLF10, KLF6, KLF7, KMT2E, KMT5B, KTN1, LASP1, LDLR, LDOC1, LGALS8, LMCD1, LPGAT1, LRP1B, LRRK2, MAFK, MAGED2, MAN1A1, MAP1LC3B, MAP7, MAPKAPK2, MARCKS, MARCKSL1, MCRIP1, MED13, MEF2D, METTL25, MGP, MLXIP, MMD, MON1B, MORF4L1, MSI2, MUCL1, MYADM, MYH9, MYL12B, MYO6, NAB2, NACA, NAMPT, NEDD9, NELL2, NFAT5, NIP7, NPTN, NRIP1, NT5DC1, NTN4, NUCLEOLIN, NUTF2, NVL, OSBPL8, OSER1, PABPC1, PALLD, PANK3, PAWR, PBX1, PDE5A, PDZK1, PEBP1, PERP, PEX13, PHGR1, PKIB, PLD3, PLEKHF2, PNKD, PPP1R12A, PPP2R2A, PPP4R1, PRKAR1A, PRKAR2B, PRP4K, PRRC2C, PSAP, PSCA, PTMS, PTPN12, PTPRK, PURB, QSOX1, RAB11FIP1, RAB14, RAB1A, RAB21, RAB2A, RAB5A, RAD23B, RASEF, RB1CC1, RBM25, RBM3, RBM39, RC3H1, REEP5, REL, RHOBTB3, RIOK3, RNF103, RNF11, ROCK2, RSL1D1, RSPRY1, RSU1, RTN4, RYBP, S100A14, SBDS, SCD, SCYL2, SDE2, SEC31A, SELENOS, SENP6, SERINC1, SERPINA5, SERPINB6, SET, SF1, SF3B1, SF3B4, SFPQ, SGCE, SHOC2, SINHCAF, SIPA1L2, SKIL, SKP1, SLC11A2, SLC12A2, SLC19A2, SLC38A1, SLC38A2, SLC39A6, SLC7A2, SLITRK6, SOCS2, SON, SOS2, SOX4, SPAG16, SPOPL, SRF, SRSF11, STX7, SUMO2, SYDE2, SYNCRIP, SYT1, SYTL2, TBC1D5, TBC1D9, TCIM, TCP1, TERF2IP, TES, TFF3, TM4SF1, TMBIM6, TMEM150C, TMEM176A, TMEM176B, TMEM263, TMSB4X, TMTC2, TOMM20, TOP1, TOP2B, TOR1AIP2, TOX3, TPD52, TPM3, TPM4, TRA2A, TRA2B, TRAK2, TRAM1, TRIM24, TRMT10C, TSC22D2, TSPAN12, TSPAN8, TSPYL1, TSPYL4, TTC3, TUBA1A, TUFT1, UACA, UBC, UBE2D1, UBE2D3, UBE2J1, UBL3, UFM1, USP7, VASP, VCL, VSTM2A, WASL, WDR1, WDR26, WDR43, WEE1, WTAP, WWP1, YPEL5, YWHAB, YWHAG, YWHAZ, ZBTB20, ZFAND5, ZFAND6, ZFHX3, ZMYM2, ZNF24, ZNF281, ZNF3, ZNF644, ZNF706, ZSWIM6, ZYX
Column: 13058_2023_1617_MOESM2_ESM.xlsx-Table_S2-Unnamed_9

Genes (1533): AARS1, ABHD12, ABHD12B, ABHD3, ABHD5, ACAT2, ACBD5, ACBD6, ACOT13, ACOT7, ACP1, ACTL6A, ACTN1, ACTR1B, ADAM15, ADCY1, ADGRG1, ADH5, ADIPOR1, ADK, ADPGK, AGA, AGPAT5, AGR2, AGR3, AHCY, AHI1, AIDA, AIF1L, AIG1, AIMP1, AIP, AK2, AK6, AKT1, ALDH16A1, ALDH3B2, ALDH6A1, ALDH7A1, ALDH9A1, ALG5, ALYREF, AMZ2, ANAPC11, ANAPC5, ANAPC7, ANKLE2, ANKRD36C, ANLN, ANO1, ANP32A, ANP32B, ANP32E, ANXA11, ANXA5, AP1S2, AP2B1, AP2S1, AP3S1, APIP, APOD, APOO, ARAF, ARHGDIB, ARHGEF2, ARL13B, ARL2BP, ARL3, ARL4A, ARL6IP4, ARL6IP6, ARMC1, ARPC1A, ARPC5, ARPC5L, ARPIN, ASAP1, ASAP2, ASF1A, ASF1B, ASH2L, ASNSD1, ASPM, ATAD2, ATAD5, ATF1, ATF3, ATG101, ATG3, ATL2, ATL3, ATOX1, ATP1B3, ATP23, ATP5F1E, ATP5MC1, ATP5MC2, ATP5MC3, ATP5ME, ATP5MF, ATP5MG, ATP5MJ, ATP5PD, ATP5PF, ATP5PO, ATP6V0D1, ATP6V1H, ATRAID, ATXN10, ATXN2L, AURKAIP1, AZIN1, B3GALNT1, B3GALT5, BAG4, BANF1, BARD1, BAX, BAZ1B, BBC3, BCAP29, BCAS1, BCKDK, BCL2L12, BCL7B, BCL7C, BEX3, BIRC5, BLOC1S1, BLOC1S2, BLVRB, BMPR1B, BOLA2B, BOLA3, BRCA1, BRCA2, BRCC3, BRD7, BRD8, BRI3BP, BRIP1, BRIX1, BROX, BSPRY, BTF3L4, BUB3, C12orf57, C12orf75, C14orf119, C1GALT1C1, C2, C2orf68, C8orf76, CA2, CACNB4, CACYBP, CALCOCO2, CALM1, CALM2, CALM3, CALR, CALU, CAMK2D, CAMTA1, CARHSP1, CASP2, CASP6, CASP8AP2, CBFB, CBX1, CBX3, CBX4, CBX5, CCDC14, CCDC167, CCDC25, CCDC28A, CCDC34, CCDC57, CCDC59, CCNA2, CCNC, CCNE2, CCNG1, CCP110, CCT5, CCT7, CCT8, CD151, CDC25A, CDC27, CDC37, CDC40, CDC42EP4, CDC5L, CDCA2, CDCA4, CDCA5, CDK1, CDK16, CDK19, CDK2, CDK2AP2, CDK4, CDK5RAP2, CDKAL1, CDKN1A, CDKN1B, CDKN2A, CDR2L, CDT1, CEACAM5, CEBPG, CENPB, CENPC, CENPE, CENPF, CENPH, CENPK, CENPL, CENPN, CENPQ, CENPU, CENPW, CENPX, CEP15, CEP20, CEP55, CEP57L1, CETN3, CFAP20, CFAP210, CFDP1, CGAS, CHCHD1, CHCHD2, CHD9, CHEK1, CHID1, CHMP1A, CHMP3, CHMP5, CHPT1, CHRAC1, CHTF8, CHTOP, CIAO2A, CIAO2B, CIC, CIDEB, CIP2A, CIRSR, CISD2, CIT, CKAP2, CKAP2L, CKAP5, CKS1B, CKS2, CLCF1, CLGN, CLIC1, CLIC4, CLK2, CLNS1A, CMAS, CMC1, CMC2, CMIP, CMPK1, CNIH1, CNOT1, CNOT10, CNOT11, CNOT7, CNOT9, CNPY3, COA1, COLGALT1, COMMD4, COMT, COMTD1, COPE, COPRS, COPS5, COPS6, COX17, COX4I1, COX5A, COX5B, COX6A1, COX6B1, COX7A2, COX7B, COX8A, COXFA4, CPNE1, CPSF2, CPSF3, CPSF7, CPT1A, CRABP2, CRACR2B, CRCP, CREB3L4, CREG1, CRTAP, CRYBG1, CS, CSE1L, CSK, CSNK2B, CSTA, CTCF, CTNNAL1, CTSH, CXCL12, CXCL17, CXXC5, CYB5B, CYBA, CYC1, DAD1, DAPK1, DARS1, DARS2, DAXX, DBF4, DBI, DCAF12, DCAF15, DCAF16, DCK, DCP2, DCTN5, DCTN6, DCTPP1, DCXR, DDAH2, DDX19B, DDX23, DDX39A, DDX39B, DDX46, DDX55, DDX59, DEK, DENND10, DENND6A, DERL1, DESI2, DHFR, DHTKD1, DHX40, DIAPH1, DIAPH3, DIDO1, DIMT1, DLG3, DLST, DMAC1, DNAJB1, DNAJC15, DNAJC21, DNAJC8, DNAJC9, DNMT1, DNPH1, DOCK5, DPM1, DPM2, DPY30, DPYSL2, DR1, DSCC1, DSN1, DTL, DUSP1, DUSP23, DUT, DYM, DYNC2I2, DYNLL1, DYNLT1, E2F1, E2F3, EAF2, EBAG9, EBP, ECHS1, ECI1, ECT2, EDF1, EEA1, EEF1B2, EEF1D, EEF1E1, EFCAB11, EFHD1, EFHD2, EFTUD2, EGR1, EGR2, EHMT2, EI24, EIF2AK1, EIF2S2, EIF4EBP1, EIF4EBP2, EIF5A, EIF6, ELAVL1, ELF2, ELMOD2, ELOC, ELOVL2, ELOVL5, ELOVL6, EMB, EMC8, EMD, EMP2, ENO1, ENOPH1, ENPP4, ENY2, EPHX1, ERAL1, ERG28, ERGIC2, ERH, ERLIN1, ERMP1, ERO1A, ERP29, ESCO2, ESD, ESRP1, ESYT1, ETFA, ETHE1, EXO1, EXOC5, EXOSC5, EXOSC8, EXOSC9, EZH2, FADS1, FAM111A, FAM111B, FAM162A, FAM20B, FAM222A, FAM50A, FANCD2, FANCG, FANCI, FAR1, FARP2, FARSB, FBL, FBLN1, FBXL5, FBXO5, FDPS, FEN1, FGFR3, FH, FIBP, FKBP10, FKBP3, FKBP5, FLNA, FLVCR1, FMR1, FN3KRP, FOS, FOSL1, FOXM1, FRG1, FSAF1, FUCA2, FZD6, GADD45B, GAL, GANAB, GAPDH, GBA1, GCSH, GDF15, GET1, GET3, GFPT1, GFUS, GGCT, GGCX, GGH, GINM1, GINS1, GINS2, GINS4, GIT1, GLO1, GLOD4, GLRX2, GLRX5, GMCL1, GMNN, GMPS, GNAS, GNB4, GNE, GOT2, GPAA1, GPD1L, GPD2, GPN3, GPSM3, GPX4, GRB7, GRK2, GSK3A, GSR, GSS, GSTCD, GSTO1, GTF2A1, GTF2H3, GTF3A, GTF3C1, GTF3C6, GTPBP2, GUK1, GUSB, GXYLT1, H1-10, H1-2, H2AC6, H2AJ, H2AX, H2AZ1, H2AZ2, H2BC11, H2BC12, H2BC21, H2BC5, H3-3A, H4C3, H4C8, HACD2, HACD3, HACL2, HADH, HAT1, HAUS1, HAX1, HBS1L, HCFC1R1, HDAC1, HDAC2, HELLS, HERPUD1, HEXB, HIBADH, HIGD1A, HINT1, HIRIP3, HLTF, HMCES, HMGA1, HMGB1, HMGB2, HMGB3, HMGN1, HMGN2, HMGN3, HMGXB4, HNRNPA2B1, HNRNPA3, HNRNPAB, HNRNPD, HNRNPF, HNRNPUL1, HNRNPUL2, HOXC10, HP1BP3, HPCAL1, HPRT1, HSBP1, HSDL2, HSPA14, HSPA2, HSPE1, HTATSF1, IAH1, IARS1, ID2, IDH2, IER2, IER3, IER3IP1, IFNAR1, IGFBP2, IKBIP, IKBKG, IL17RB, IL20RA, ILF2, ILF3, IMMP1L, IMMT, IMP3, IMPDH1, IMPDH2, ING1, ING2, ING3, INIP, INTS7, IPO5, IPO7, IPO9, IQCB1, IQGAP3, ISOC1, ISYNA1, ITGA6, ITGB3BP, ITPK1, ITPR3, JPT2, JUNB, KANK2, KARS1, KAT7, KCTD20, KCTD3, KCTD9, KDELR1, KDELR2, KHSRP, KIAA1143, KIF11, KIF14, KIF15, KIF20B, KIF21A, KIF22, KIF23, KIF2A, KIF4A, KIFBP, KIFC1, KLF2, KLHDC3, KMT5A, KNTC1, KPNA2, KPNB1, KRABD5, KRCC1, KRR1, KRTCAP3, LACTB2, LAD1, LAGE3, LAPTM4B, LARP7, LCP1, LDAF1, LDHA, LEMD2, LGALS3, LIG1, LIMS1, LIN54, LIN9, LMAN1, LMAN2, LMNB1, LMO7, LNPK, LRPPRC, LRR1, LRRC1, LRRC58, LRRCC1, LRRK2, LSM14B, LSM2, LSM3, LSM4, LSM5, LSM8, LUC7L2, LY6E, LYZ, MACROH2A1, MAD2L1, MAD2L2, MAEA, MAGEF1, MAGOH, MAGT1, MAL2, MANBAL, MANF, MAP3K20, MAPK1, MAPK3, MAPK9, MAPRE1, MARVELD1, MARVELD3, MASTL, MAZ, MBD4, MBOAT7, MCM10, MCM2, MCM3, MCM4, MCM6, MCM7, MCMBP, MCTS1, MCU, MCUR1, MDC1, MDFI, MDH1, MDK, MEA1, MED14, MED25, MED4, MELK, MESD, METAP1, METRN, METTL23, METTL25, METTL26, METTL5, METTL9, MFSD11, MGME1, MGP, MGST1, MGST3, MIA2, MICU1, MIMS2, MIPEP, MIPOL1, MIS18A, MIS18BP1, MKI67, MLH1, MMAB, MMGT1, MMUT, MNAT1, MND1, MOCS2, MORF4L1, MPC1, MPHOSPH9, MPV17L, MSH2, MTRFR, MUCL1, MXD1, MYB, MYBL2, MYL6B, MYO19, MYO5C, MYO9B, MZT1, MZT2A, MZT2B, N4BP2, NAA38, NAA50, NAAA, NABP2, NADK2, NAE1, NANS, NAP1L1, NAP1L4, NASP, NAT1, NAXE, NBN, NCAM2, NCAPD2, NCAPG, NCAPG2, NCAPH, NDUFA12, NDUFA2, NDUFA6, NDUFAB1, NDUFAF6, NDUFAF8, NDUFB1, NDUFB11, NDUFB2, NDUFB3, NDUFB5, NDUFB6, NDUFS2, NDUFS3, NDUFS4, NDUFS6, NDUFS8, NDUFV1, NDUFV2, NEDD1, NEDD8, NEK2, NELFE, NEMP1, NENF, NFATC2IP, NFIC, NFYB, NHLRC2, NINJ1, NIT2, NMD3, NME1, NME4, NMRAL1, NNT, NOA1, NOL11, NOLC1, NONO, NOP56, NPDC1, NPM1, NQO2, NR2F2, NR2F6, NRARP, NRM, NSD2, NSD3, NSL1, NSMCE2, NSMCE4A, NSUN7, NT5C2, NT5C3A, NT5DC1, NT5DC2, NUBP2, NUCKS1, NUDCD1, NUDT1, NUDT15, NUDT21, NUDT5, NUF2, NUP107, NUP133, NUP153, NUP205, NUP210, NUP37, NUP50, NUP54, NUP58, NUP62, NUP85, NUP88, NUPR1, NUSAP1, NUTF2, NVL, OARD1, OAS3, OAZ1, OCIAD1, OGFOD1, OGFRL1, OLA1, ORC6, OSBPL1A, OSGIN2, OSR2, OXA1L, OXR1, P3H4, P4HB, PA2G4, PABIR2, PAF1, PAFAH1B3, PAICS, PAPSS1, PARD6B, PARK7, PARN, PARP1, PARPBP, PATL1, PAXX, PBK, PCBD1, PCBD2, PCBP2, PCID2, PCK2, PCLAF, PCMT1, PCNA, PCNP, PDCD5, PDE4DIP, PDHA1, PDIA4, PDIA6, PDLIM1, PDS5B, PDXK, PDZD11, PEA15, PEG10, PEX11B, PEX2, PFDN1, PFN1, PGAM1, PGD, PGK1, PGM3, PGRMC1, PHACTR2, PHB2, PHF1, PHF10, PHGDH, PHGR1, PHIP, PHPT1, PHTF2, PIAS1, PIGC, PIGX, PIM2, PIN4, PITPNB, PKIB, PKM, PKMYT1, PLEKHS1, PLGRKT, PLIN2, PLK4, PLP2, PLPBP, PLSCR1, PLXNB2, PMF1, PMVK, PNP, POC1B, POGLUT3, POLD2, POLE, POLE2, POLE3, POLE4, POLH, POLR2E, POLR2G, POLR2H, POLR2I, POLR2J, POLR2K, POLR2L, POLR3K, POP7, PPA1, PPA2, PPCS, PPIA, PPIF, PPIL1, PPIL4, PPM1D, PPM1G, PPP1CA, PPP1CC, PPP1R10, PPP2R1A, PPP2R5D, PPP3R1, PPP5C, PPT1, PQBP1, PRCC, PRDX2, PRDX3, PRDX4, PRDX6, PRELID1, PRELID3B, PRIM1, PRIM2, PRKACA, PRKAR2B, PRKCSH, PRKD3, PRKDC, PRKRA, PRMT2, PRPF19, PRPF8, PRPS2, PRPSAP1, PRRG4, PRXL2A, PSIP1, PSMA3, PSMA4, PSMB1, PSMB2, PSMB3, PSMB8, PSMC3, PSMC5, PSMD1, PSMD10, PSMD14, PSMD7, PSME2, PSME3IP1, PSMG1, PSMG2, PSMG3, PSPC1, PTBP1, PTCD3, PTDSS1, PTGES3, PTMA, PTPN18, PUF60, PXMP2, PXMP4, PYCARD, PYCR2, PYGL, PYGO2, PYM1, QSER1, RAB1B, RAB27A, RAB3IP, RAB8A, RABIF, RACGAP1, RAD1, RAD18, RAD21, RAD23A, RAD51AP1, RAD9A, RAE1, RAF1, RALB, RALBP1, RALY, RAN, RANBP1, RARS2, RASSF1, RB1, RBBP4, RBBP5, RBBP7, RBBP8, RBM10, RBM17, RBM18, RBMX, RBX1, RCC1, RCC2, RCN2, REEP1, REEP3, REEP4, REPS1, RER1, RET, REV3L, RFC1, RFC3, RFC4, RFC5, RFWD3, RHEB, RHOA, RIC8B, RIF1, RIMS2, RIPPLY3, RLIG1, RMDN1, RMI1, RMI2, RNASEH2B, RNASEH2C, RNF121, RNF138, RNF167, RNF168, RNF181, RNF34, RNF5, ROCK2, RPA2, RPA3, RPAIN, RPE, RPN1, RPN2, RPP30, RPRD2, RRM1, RRM2, RSRC1, RTKN2, RTN3, RUSC1, RUVBL2, RWDD1, S100A16, S100A4, S100A6, SACK1A, SAE1, SAMD1, SAPCD2, SAR1A, SCAF1, SCAMP4, SCAPER, SCCPDH, SCML1, SCOC, SCRIB, SDC1, SDF2, SDHA, SDHB, SDR16C5, SDR39U1, SEC11A, SEC13, SEC23B, SELENOP, SENP1, SEPHS1, SEPHS2, SERF2, SERPINB1, SERTAD3, SERTAD4, SET, SETD3, SF3A3, SF3B3, SF3B6, SFN, SFXN1, SGCE, SGK3, SGO1, SGO2, SH3BGRL2, SH3GLB2, SHARPIN, SHCBP1, SHMT2, SIGMAR1, SIN3A, SIVA1, SKA2, SKA3, SKIC8, SLBP, SLC10A3, SLC1A5, SLC20A1, SLC25A1, SLC25A24, SLC25A37, SLC25A39, SLC25A40, SLC25A5, SLC29A1, SLC2A4RG, SLC31A1, SLC35B2, SLC35D4, SLC35H1, SLC39A4, SLC44A1, SLC44A2, SLC4A2, SLC50A1, SLC71A2, SLC9D1, SLF2, SLFN13, SLIRP, SLITRK6, SLPI, SMAGP, SMARCD2, SMC1A, SMC2, SMC3, SMC4, SMC5, SMC6, SMIM19, SMIM29, SMIM7, SMPD4, SMS, SMYD2, SNAP29, SNAPIN, SNRNP200, SNRNP27, SNRPA, SNRPA1, SNRPB, SNRPB2, SNRPC, SNRPD1, SNRPD2, SNRPD3, SNRPE, SNRPF, SNRPG, SNX5, SOCS4, SOD1, SOD2, SOX13, SP1, SP140L, SP3, SPATS2, SPATS2L, SPC25, SPCS2, SPIDR, SPINDOC, SPPL2A, SPR, SPTSSA, SPTSSB, SRD5A3, SREBF1, SREK1, SRP9, SRPK1, SRRT, SRSF10, SRSF2, SRSF9, SS18L2, SSBP1, SSRP1, STAG1, STAMBP, STARD10, STARD7, STK24, STK3, STK39, STMN1, STMND1, STOM, STUB1, STX12, STYX, STYXL1, SUCLG1, SUCLG2, SUGP2, SUMO2, SUMO3, SUPT16H, SUZ12, SVIP, SYCP2, SYNE2, SYNJ2, SYT7, TACC3, TAF11, TAF15, TAF6, TAF9B, TAGLN2, TALDO1, TARDBP, TASOR, TBC1D10B, TBC1D15, TBCB, TCEA1, TCEA3, TCERG1, TCF19, TCOF1, TCTN1, TECR, TERF1, TERF2, TERF2IP, TESMIN, TFAM, TFDP1, TFF1, TFF3, TFRC, THAP11, THEM6, THOC3, THOC7, THUMPD1, THUMPD3, TIAL1, TIMELESS, TIMM10, TIMM17B, TIMM21, TIMM23, TINCR, TJAP1, TK1, TM2D2, TMA16, TMA7, TMED2, TMED4, TMEM106C, TMEM109, TMEM116, TMEM141, TMEM14A, TMEM14B, TMEM14C, TMEM170A, TMEM18, TMEM214, TMEM223, TMEM230, TMEM237, TMEM238, TMEM245, TMEM254, TMEM258, TMEM54, TMEM70, TMEM97, TMEM98, TMPO, TMTC3, TMTC4, TMX1, TMX4, TNFRSF10A, TNPO2, TOM1L1, TOMM7, TOP2A, TOPBP1, TOR1A, TP53, TPGS2, TPI1, TPM3, TPRKB, TPX2, TRAF3IP2, TRAPPC2L, TRIM26, TRIM28, TRIP13, TRIQK, TRIR, TRMT112, TSEN15, TSEN34, TSEN54, TSFM, TSN, TSPAN3, TSR2, TTF2, TTK, TTLL5, TUBA1B, TUBA1C, TUBB, TUBB4B, TUFM, TUSC3, TXNDC16, TXNDC17, TXNL4A, TYMS, U2AF2, UACA, UBA2, UBAC1, UBALD2, UBB, UBE2A, UBE2C, UBE2I, UBE2L3, UBE2M, UBE2S, UBE2T, UBE2V2, UBR7, UBXN2A, UCHL5, UCK2, UFD1, UFL1, UGGT2, UHRF1, UHRF2, UMPS, UNG, UNK, UPK3A, UQCC2, UQCR10, UQCRB, UQCRC1, UQCRH, UQCRQ, USP1, USP11, USP33, USP37, USP39, UTP11, UTP23, UXT, VAMP7, VANGL1, VAPB, VBP1, VCF1, VDAC1, VDAC3, VEGFB, VKORC1, VKORC1L1, VMA21, VOPP1, VPS25, VPS29, VPS35, VPS52, VRK1, VSIG10, WASHC5, WBP11, WDHD1, WDR33, WDR5, WRNIP1, XPO1, XPO7, XPOT, XRCC5, XRCC6, YBX1, YEATS4, YPEL3, YWHAH, YWHAQ, ZBED5, ZBTB21, ZC2HC1A, ZC3H14, ZC3H18, ZC3H7A, ZC3HAV1, ZDHHC13, ZDHHC20, ZDHHC5, ZDHHC6, ZFP91, ZMYND8, ZNF100, ZNF107, ZNF138, ZNF185, ZNF367, ZNF395, ZNF43, ZNF430, ZNF440, ZNF451, ZNF574, ZNF675, ZNF83, ZNF90, ZNF92, ZNF93, ZNHIT3, ZNRF2, ZWILCH, ZWINT
Column: 13058_2023_1617_MOESM2_ESM.xlsx-Table_S2-Unnamed_10

Genes (519): ABCA12, ACADSB, ADCY1, ADH5, AGR2, AGR3, AHI1, AHR, ALAS1, ALCAM, ANK3, ANKRD50, ANO10, ANXA2, AP1G1, APLP2, APMAP, APOD, APRT, AQP3, ARHGAP1, ARHGAP17, ARPC3, ASAH1, ATP5IF1, ATP6V0B, ATP6V0D1, ATP6V1B2, ATP6V1C1, ATP6V1G1, ATP7B, ATXN1, B3GALT5, B4GALT5, BAMBI, BHLHE40, BLOC1S4, BLVRA, BOLA2B, BPNT2, BRINP3, BSG, C1orf122, C2, C3, C8orf33, CA2, CACNB4, CALR, CAMK2D, CANT1, CAP2, CAPN2, CCDC25, CCDC57, CCDC74A, CCL28, CCND1, CD24, CD55, CDKN1A, CDKN2A, CDR2, CEBPD, CES2, CITED2, CKAP4, CLIC6, CLINT1, CLTC, CMAS, CNDP2, CNOT12, CNOT7, COL27A1, COMT, COPA, CORO1B, CPLANE1, CPNE3, CRABP2, CRAT, CREB3L1, CROT, CRTAP, CST6, CSTA, CSTB, CTNNBL1, CTSB, CTSD, CTSL, CTSS, CTTN, CXCL17, CYB5A, CYB5R1, CYBA, DACH1, DAG1, DAPK1, DBI, DCAF10, DCAF13, DCDC2, DCTN6, DCUN1D3, DCXR, DDR1, DECR1, DEFB1, DHCR7, DMTN, DNAJA4, DNAJB1, DNPH1, DUS1L, DUSP10, DUSP4, EAF2, EBAG9, ECH1, EDEM3, EEF1A1, EFNB2, EFR3A, EIF3E, EIF4EBP1, ELAPOR1, ELF3, ELOVL2, ELOVL5, ENTPD4, EPAS1, EPB41L1, EPHX2, ERBB2, ERG28, ERLIN2, ESR1, ESRP2, ETFA, ETS2, F11R, F7, FAM110A, FAM120A, FAM162A, FAM174B, FAM8A1, FASN, FBRS, FBXO32, FCGR2B, FDFT1, FEZ2, FKBP10, FKBP4, FKBP9, FLNB, FNDC3B, FNTA, FOSL2, FOXA1, FOXK2, FTL, FUCA2, FZD6, GAA, GALNT2, GALNT6, GCNT1, GDF15, GFUS, GGPS1, GIPC1, GLG1, GLUL, GM2A, GNAS, GNS, GOLGA2, GOLGA7, GRHL2, GRINA, GRN, GRSF1, GSE1, GSN, GSR, GSTA4, H2AJ, H3-3B, HEBP2, HGSNAT, HIBADH, HID1, HIF1A, HIGD1A, HMGA1, HMGCR, HOMER1, HOOK3, HPN, HSP90AB1, HSPA1A, HSPA1B, HSPA5, HSPE1, IDH1, IER3, IGFBP2, IGFBP4, IMMP2L, IQANK1, IRF2BPL, ITM2B, JUNB, KCNK6, KIFC2, KLF3, KLF4, KLF5, KMO, KRCC1, KRT19, KRT7, LAMC1, LAPTM4B, LARP1, LASP1, LDAF1, LDLR, LGALS3, LGALS3BP, LINGO1, LMO7, LONP2, LONRF1, LRIG1, LRRCC1, LRRFIP2, LSM1, LURAP1L, LYRM2, LYZ, MACROH2A1, MAGED1, MAL2, MAN1A2, MAN2B2, MAP1LC3B, MARCKS, MDFI, MDK, MESD, METRN, MGST1, MID1IP1, MINDY1, MIPEP, MLPH, MSMO1, MUC1, MUCL1, MXD1, MZT2A, NAAA, NAT1, NBN, NCAM2, NCOA7, NCSTN, NDRG1, NDUFB9, NDUFV3, NET1, NEU1, NFE2L1, NHERF1, NIBAN1, NIBAN2, NIPAL2, NKX3-1, NMD3, NME4, NPDC1, NPTN, NQO1, NR2F2, NR2F6, NSF, NT5C, NUPR1, NUTF2, OAT, OBSL1, OSR2, OTUB1, P4HB, PABPC1, PARD6B, PARM1, PBDC1, PCBD1, PCMTD1, PCYOX1, PDHB, PDIA3, PDIA4, PDLIM5, PDP1, PERP, PEX11A, PEX13, PFDN6, PGD, PGRMC1, PHACTR2, PHAF1, PHF20L1, PHLDA2, PIAS3, PKIA, PLEC, PLEKHF2, PLEKHS1, PLPBP, PLTP, PNKD, PNP, POFUT1, POLR2K, PON2, PPA2, PPIC, PPIF, PPP2CB, PPP2R2C, PPP3CA, PPP4C, PRDX4, PRDX6, PREX1, PRR13, PRSS8, PSCA, PSD3, PSMB1, PSMD7, PTGES, PTK6, PYCR1, PYM1, QPRT, RAB11FIP1, RAB25, RAB27A, RAB2A, RAB3D, RAB6A, RAP2B, RAP2C, RAPGEFL1, RBBP6, RBIS, RBPMS, RDH10, RDH11, RET, RIMS2, RIPK2, RNASET2, RNF223, RNF39, RRM2B, RSPH3, RUNX1, S100A11, S100A14, S100A16, S100P, SACK1A, SACK1H, SAMD12, SAT1, SBNO2, SC5D, SCAMP2, SCAMP4, SCARB2, SCCPDH, SCD, SCIN, SCUBE2, SDC1, SDCBP, SECISBP2L, SELENOP, SEMA3C, SEPHS2, SERF2, SERINC2, SEZ6L2, SF3A3, SGK3, SH2D4A, SHISA5, SHROOM1, SIAH2, SKIC8, SLC17A5, SLC20A2, SLC25A1, SLC25A37, SLC25A39, SLC26A11, SLC29A1, SLC2A1, SLC2A10, SLC35A1, SLC35A2, SLC35H1, SLC39A4, SLC41A2, SLC50A1, SLC6A9, SLC7A2, SLFN5, SLPI, SMUG1, SNX17, SNX27, SNX3, SOD1, SPAG16, SPAG6, SPDEF, SPIDR, SPINK8, SPINT2, SPTLC2, SPTSSA, SPTSSB, SRD5A3, SRI, SSH3, STARD10, STAT6, STC1, STMND1, STOM, STS, SUCLG2, SUMF1, SYAP1, SYNE4, SYNGR2, SYNJ2BP, TACSTD2, TAPBP, TBCD, TCAF1, TCF25, TENT4B, TFAP2A, TFAP2C, TFPI2, TGIF1, THSD4, TIPARP, TKT, TM9SF3, TMED10, TMED3, TMED9, TMEM132A, TMEM176A, TMEM176B, TMEM205, TMEM219, TMEM87A, TMEM87B, TMEM94, TNFRSF10B, TNFSF10, TOB1, TOR1AIP2, TPBG, TPD52L1, TRAPPC2L, TRIB1, TRIM8, TSKU, TUBB2A, UBE2E1, UBE2V2, UBE2W, UBFD1, UBR2, UPK3A, VAT1, VDAC1, VPS25, VPS37A, VSTM2A, WBP2, WDR45B, XPO6, YWHAZ, ZFP36, ZFP36L2, ZNF107, ZNF117, ZNF138, ZNF552, ZNF706, ZNF91, ZSCAN18
Column: 13058_2023_1617_MOESM2_ESM.xlsx-Table_S2-Unnamed_11

Genes (66): ADAMTS19, AHNAK, AMD1, ATF3, BRD2, BRINP3, BTG2, C4A, COBL, DEDD2, DNAJB1, DUSP1, EGR1, EIF4A2, EPS15L1, ERBB4, FBXO9, FNBP4, FOS, FOSB, GATA2, GATA3, HES1, HEXIM1, HHEX, HOOK2, HSP90AB1, HSPA1A, HSPA1B, ID2, IER2, JUN, JUNB, KCNJ3, KLF4, LRP1B, MYLIP, NUFIP2, OSR2, OVOL1, PBX1, PIP5K1A, PLCB1, PNRC1, RALY, RGS16, RNF115, SAE1, SGMS1, SHANK2, SIX1, SLC38A2, SMAD7, SMYD3, SYT1, THSD4, TOB1, TSC22D1, TXNIP, VEGFA, YTHDF1, ZFP36, ZFP36L1, ZNF703, ZNF844, ZSWIM6
Column: 13058_2023_1617_MOESM2_ESM.xlsx-Table_S2-Unnamed_12

Genes (444): ABHD11, ABHD2, ACTB, ACTN4, ADAR, ADIRF, AFTPH, AGR2, AGRN, AHCYL2, AIF1L, ANKRD12, ANPEP, ANXA2, AP3D1, AR, ARF3, ARF4, ARFIP2, ARHGAP5, ARL5B, ARMCX3, ARPIN, ASS1, ATP2A3, ATP2B1, ATP5F1A, ATP5F1B, ATP5F1E, ATP5MC2, ATP5MC3, ATP5ME, ATP5MF, ATP5MJ, ATP5MK, ATP6V1F, ATP8B1, ATP9A, AUTS2, B2M, B4GALT1, BAG3, BASP1, BCAS4, BEX3, BMI1, BMPR2, BRD4, BST2, C11orf58, C12orf75, C19orf53, C1orf21, C3orf52, C5, CA12, CA2, CAPG, CASP8, CCND1, CCNI, CD151, CD47, CD9, CD99, CDC42EP1, CDK2AP2, CEACAM6, CFL1, CHCHD10, CHMP2A, CHMP4B, CLDN3, CLDN4, CLDN7, CLDND1, CLGN, CLIP1, CLMN, CLU, CMTM8, COLEC12, COMMD3, COPZ1, CORO2A, COX5B, COX6A1, COX6B1, COX7B, COX7C, COX8A, COXFA4, CPD, CPEB4, CRABP2, CRAT, CREM, CS, CSAD, CSNK1A1, CSRP1, CTBP2, CTDSP1, CTNNA1, CTNNAL1, CTNNB1, CYCS, DCAF6, DDRGK1, DDX21, DDX39A, DDX5, DEGS2, DHCR24, DHRS7, DIAPH1, DNAJC1, DNAJC19, DRAP1, DTNA, DTX3L, DUSP16, DUSP3, ECM1, EDARADD, EFNA1, EHF, EIF1, EIF2AK2, EIF2S2, EIF3K, EIF5, ELL2, ENAH, ENC1, ENO1, EPHX1, EPS15L1, ERO1B, ESRRG, EYA2, FABP5, FAM120A, FAM222A, FAM241A, FARP1, FBLN1, FGFR1, FHL2, FOXA1, FOXP1, FRMD4B, FTH1, FURIN, G6PC3, GALNT6, GAPDH, GATA3, GFRA1, GHITM, GJA1, GMNN, GNAI2, GPI, GPRC5A, GRIP1, GSTP1, HCFC1R1, HDGF, HELZ2, HIF1A, HIGD2A, HINT1, HK2, HNRNPA1, HNRNPR, HSD17B14, HSPA4, HSPB8, IFI27, IFI6, IFITM2, IFITM3, IGFBP5, IL19, IL6ST, INTS6, IQGAP2, IRAK1, IRS2, IRX3, ISG15, ISG20, ISG20L2, ITGB5, ITGB6, ITPKC, IWS1, KCNK1, KDELR1, KDM6B, KIAA1217, KITLG, KMO, KMT2E, KRT10, KRT19, KRT7, KTN1, LAMC1, LAMTOR2, LGALS1, LGALS3BP, LITAF, LONRF2, LRG1, LURAP1L, LY6E, MACF1, MAFF, MAGED2, MAP3K13, MAP3K8, MAST4, MBOAT2, MEF2D, MEGF9, MFSD1, MFSD6, MGST2, MGST3, MORF4L2, MPC2, MSMB, MUC1, MUC4, MX1, MYC, MYL6, MYOF, MZT2B, NAMPT, NAXE, NCOA4, NCOA7, NCOR2, NDRG2, NDUFA1, NDUFA3, NDUFAF3, NDUFB1, NDUFB7, NDUFS6, NDUFS8, NDUFV1, NFIA, NFKB1, NIBAN1, NUB1, NUCB2, OAS1, OAS2, OAS3, OCLN, ORMDL2, OST4, PALLD, PARD3, PARP1, PARP14, PARP9, PDAP1, PEA15, PFDN5, PGK1, PHLDA1, PIAS2, PIH1D1, PIP, PITPNM1, PKP4, PLAT, PLCB1, PLK2, PMAIP1, POLR2L, PPDPF, PPIG, PRDX2, PRR15, PSMB3, PSMC4, PSME1, PSME2, PSME3, PTMS, PTP4A2, PTPRD, QDPR, RAB1A, RAB3IP, RAB8A, RAC1, RASA1, RASAL2, RASEF, RBM3, RELA, RELL1, RNASE1, RNASEH2C, RND1, RND3, RNF121, ROMO1, RPN1, RRBP1, RTN4, RXRA, S100A10, S100A11, S100P, S1PR3, SAT1, SCUBE2, SDC4, SEC61B, SELENBP1, SELENOM, SELENOT, SERINC3, SERP1, SERPINA5, SF1, SGMS1, SH3BGRL3, SH3BP4, SH3RF1, SHANK2, SHISA2, SHROOM1, SHROOM3, SHTN1, SIAH2, SKIL, SLC25A3, SLC25A5, SLC25A6, SLC26A2, SLC41A2, SMIM22, SND1, SNRPG, SOX9, SPARC, SPINT1, SQSTM1, SRGAP1, SRSF5, SSB, SSR2, SSR3, SSR4, ST3GAL1, STAT1, STC1, STX12, SUB1, TACSTD2, TAF10, TAOK3, TBC1D9, TBX3, TC2N, TCEAL3, TCEAL4, TCEAL9, TCTA, TEAD2, TFCP2L1, TFF1, TFPI2, THBS1, TM4SF1, TMCO1, TMED10, TMED9, TMEM106C, TMEM179B, TMEM97, TMPO, TMSB10, TMSB4X, TMX4, TNFAIP2, TNFAIP3, TNFRSF12A, TNFRSF21, TOLLIP, TOP1, TP53INP2, TPI1, TPM1, TPM4, TRIB2, TRIM14, TRMT112, TSPAN13, TSPAN15, TSPYL2, TSTD1, TTC9, TUBA1C, TUFT1, UBALD1, UBE2H, UBE2L6, UBL5, UCP2, UGCG, UNC5C, UQCRQ, VCL, VIM, VMP1, WDR1, WWC1, WWC2, XAF1, XBP1, YME1L1, YPEL2, YWHAB, YWHAQ, ZFAND5, ZFP36L2, ZNF165, ZNF217, ZNF385A, ZNF486, ZNF609, ZNF710, ZNRD2, ZYX
Column: 13058_2023_1617_MOESM2_ESM.xlsx-Table_S2-Unnamed_13

Genes (467): AACS, AASDHPPT, ACOT13, ACSS3, ACTG1, ACTN1, ADIRF, AK9, ALDH7A1, AMFR, ANAPC11, ANLN, ANO1, ANP32B, ANP32E, ANXA3, AP2B1, APP, ARL6IP1, ASF1A, ASPM, ATF4, ATF6B, ATF7IP2, ATP5IF1, ATP5MF, AURKA, AURKAIP1, AURKB, B2M, BANF1, BARD1, BCL2L12, BIRC5, BORCS7, BRD8, BTN2A1, BUB1, BUB3, C12orf75, C6, CA8, CACYBP, CALM2, CALM3, CASP6, CBX1, CBX3, CBX5, CCAR1, CCDC14, CCDC34, CCNA2, CCNB1, CCNB2, CCNG1, CCNG2, CD164, CD44, CD59, CDC20, CDC25B, CDC27, CDCA2, CDCA8, CDK1, CDK16, CDK19, CDK2AP2, CDK5RAP2, CDK5RAP3, CDKN3, CENPA, CENPE, CENPF, CENPL, CENPN, CENPQ, CENPU, CENPW, CEP20, CEP43, CEP55, CEP57L1, CEP70, CETN3, CFAP36, CILK1, CIP2A, CIT, CKAP2, CKAP2L, CKAP5, CKS1B, CKS2, CLIC4, CMBL, CMC2, CNIH4, CNTRL, COA6, COL1A1, COX17, COX20, COX6C, COX7A2, COX8A, CREB3L4, CSE1L, CTSS, CYTH2, DARS2, DAZAP1, DAZAP2, DBF4, DBI, DCAF11, DCAF15, DCAF7, DCTN3, DCXR, DDAH2, DDIT3, DDX39A, DECR1, DEGS2, DEK, DENND1B, DEPDC1, DEPDC1B, DESI2, DHTKD1, DIAPH3, DLGAP5, DNAAF2, DPH3, DUSP5, DYNLL1, DZIP3, ECI2, ECM1, ECT2, EEF1AKMT2, EFCAB11, EGR2, EIF4E, EIF4G2, ELOC, ENC1, ERH, ESRP1, EXOSC8, EZH2, FAABTP, FADS2, FAM177A1, FBLN1, FDFT1, FLOT1, FOXM1, FUNDC1, G2E3, GALM, GAR1, GAS2L3, GBA1, GEN1, GGH, GLRX5, GNAS, GOT1, GPN3, GPR160, GPSM2, GPX4, GSTO1, GTF2A2, GTF2H5, GTPBP2, GTSE1, GUSB, H1-10, H1-2, H2AX, H2AZ1, H2AZ2, H2BC11, H2BC15, H2BC5, H3-3A, H3-3B, H4C3, H4C8, HACL2, HADHA, HAGH, HAX1, HDAC6, HDGF, HEXIM1, HINT3, HMG20B, HMGB1, HMGB2, HMGB3, HMGN1, HMGN2, HMGN3, HMMR, HNRNPA2B1, HNRNPH1, HNRNPH3, HNRNPUL2, HOXC10, HP1BP3, HSP90B1, HSPH1, IER2, IER5L, IL20RA, ILF2, IMMP1L, INSIG1, IP6K2, IQGAP3, ISCU, JPT1, KCTD9, KIAA0586, KIF11, KIF14, KIF15, KIF18A, KIF20A, KIF20B, KIF22, KIF23, KIF2C, KIF4A, KIFC1, KMT5A, KNL1, KPNA2, LAPTM4A, LARP7, LBR, LDHA, LGALS1, LIN54, LIN9, LMNA, LMNB1, LMO7, LRIG1, LSM3, LSM5, MAD2L1, MAFB, MAP4K4, MARCKS, MASTL, MDC1, MDH1, MELK, MEX3A, MGP, MIPEP, MIS18A, MIS18BP1, MKI67, MLF1, MLF2, MOB1A, MOB4, MPHOSPH9, MTCL2, MVK, MYBL2, MYEF2, MYL12A, MZT1, MZT2A, MZT2B, NAV1, NCAPD2, NCAPG, NCAPH, NDC80, NDE1, NDUFA2, NEDD1, NEK2, NELFE, NEMP1, NEURL1B, NFYB, NMU, NNT, NPC2, NSD2, NSF, NUCB2, NUCKS1, NUF2, NUP107, NUP37, NUPR1, NUSAP1, OAZ1, ODF2, PABIR2, PARPBP, PBK, PCBD2, PCMT1, PDIA4, PDZD11, PHGR1, PLAAT3, PLGRKT, PLIN3, PLK1, PLP2, PMF1, PNRC2, POC1B, POLR2K, POU2F1, PPARD, PPIA, PPM1B, PPP1CC, PPP2R5C, PPP2R5D, PRC1, PRDX3, PRPSAP1, PRR11, PRR13, PRRC2A, PSMA4, PSMD10, PSME2, PTGES3, PTMA, PTMS, PTTG1, PXMP4, RACGAP1, RAD21, RAN, RANGAP1, RASSF1, RBM42, RBM8A, RBMX, REEP4, REPIN1, RETREG2, RHEB, RHOQ, RIPPLY3, RNASE1, RNF5, RNPEP, RSRC1, RTKN2, RUVBL2, S100A6, SAP30, SAPCD2, SCLT1, SCNM1, SCOC, SEMA4B, SEPHS1, SFPQ, SGK3, SGO1, SGO2, SHCBP1, SKA2, SKA3, SLC16A14, SLC17A9, SLC35E3, SLPI, SMAGP, SMARCA1, SMC2, SMC4, SMIM14, SMTN, SNRPC, SPAG5, SPC25, SPDL1, SPINT2, SPTAN1, SPTBN1, SQLE, SRGAP2, SRSF3, SRSF5, SRSF7, SS18, STK26, STMN1, SUGP2, SUN2, TACC3, TAF11, TAGLN2, TAX1BP1, TBCD, TCEA1, TECR, TENT4A, TESMIN, THOC7, TIMM10, TIPRL, TMBIM1, TMBIM6, TMED5, TMEM176A, TMEM183A, TMEM256, TMPO, TMSB10, TMT1A, TMX2, TNPO2, TOP2A, TPGS2, TPRKB, TPX2, TRIP13, TROAP, TSPAN13, TSPAN6, TTF2, TTK, TUBA1B, TUBA1C, TUBB, TUBB2A, TUBB4B, TXN, UBA1, UBALD2, UBB, UBE2C, UBE2S, UBE2T, UCHL5, VAMP7, VANGL1, VBP1, VDAC3, WBP2, WFDC2, YBX2, ZCRB1, ZDHHC20, ZNF93, ZWINT
Column: 13058_2023_1617_MOESM2_ESM.xlsx-Table_S2-Unnamed_14

Paper: PMC9942352 (part 2 of 3)
